Gene lists read by software from the paper's tables and supplementary files (Rummagene). Names were converted to human gene symbols, whatever the organism studied; row order is not kept.

Genes (53): UCP1, NCOA2, SIRT3, FABP4, IL4, MAPK8, INSR, LEP, IL12B, NCOR2, GPD1, LIPE, TFAM, TGFB1, GATA2, KLF4, WNT5A, IFNG, IKBKB, IL13, NFKB1, CXCL10, CDKN1B, TBX1, WNT3A, TNF, DIO2, IL6, ACLY, SIRT1, PPARGC1B, NRF1, AKT2, NR1H3, DLK1, LPL, CD68, PTPN1, RB1, KLF2, FASN, ADRB1, LPIN1, ADRB2, SRC, IRS1, PRDM16, IL10, ADIPOR2, FOXO1, IRS2, WNT1, CPT1B
Column: life-14-01653.nxml-Table_1-Gene

Paper: PMC11678231
